Gene lists read by software from the paper's tables and supplementary files (Rummagene). Names were converted to human gene symbols, whatever the organism studied; row order is not kept.

Genes (7): CCL2, CHIT1, CXCL8, GFAP, MAPT, NEFL, NRGN
Column: ALZ-21-e14535-s005.docx-0-Unnamed_0

Genes (13): ACHE, CALB2, CCL2, CRP, CXCL10, GFAP, MAPT, MME, NGF, NPY, NRGN, S100A12, TAFA5
Column: ALZ-21-e14535-s001.docx-0-Biomarker

Genes (9): BDNF, CD40LG, CHI3L1, CRP, CST3, FCN2, MME, PDLIM5, SAA1
Column: ALZ-21-e14535-s003.docx-0-Biomarker

Paper: PMC11848535
